Gene lists read by software from the paper's tables and supplementary files (Rummagene). Names were converted to human gene symbols, whatever the organism studied; row order is not kept.

Genes (5): CCR1, TLR2, IL23A, IL18, STAT1
Column: 13104_2020_4980_MOESM1_ESM.docx-2-Gene
Caption: 7 for all the samples except sample “RT-FR-RT2” (RIN 2.9). RNA yield ranged between 0.**1**  Additional file 1: Table S1. Yield (ng) of the three replicates of the following conditions: RT-FR-RT, RT, Frozen and Fridge. Table S2. Nanodrop A260/A280 and A260/A230 values before and after the addition of GenTegra (Wilcoxon test, A260/A280 p-value: 0.25; A260/A230 p value: 1.00). Table S3. Multi-comparison tests across the different storage conditions for selected immune-related genes and housekeeping genes

Paper: PMC7069204
